Paper: PMC13564704
Source: Rummagene, which extracts columns of genes from supplementary tables. Genes are given as human symbols even where the study used another organism, and not in the table's order.

Column: v1.xml-Table_2-Marker
Genes (16): BCL2, BCL6, CASP8, CD163, CD274, CD5, CDK6, CSF1R, E2F1, IL10, ISY1, LMO2, MDM2, MYB, MYC, TNFAIP8

Column: v1.xml-Table_7-Variable; v1.xml-Table_11-Variable
Genes (13): BCL2, CASP8, CD163, CD274, CDK6, CSF1R, E2F1, IL10, ISY1, LMO2, MDM2, TNFAIP8, TP53
